Source: Rummagene, which extracts columns of genes from supplementary tables. Genes are given as human symbols even where the study used another organism, and not in the table's order.

Genes (125): ACVR1B, ANG, ANGPT1, ANGPTL4, AREG, AXL, BEX3, BMP2, BMP6, C3, CCL1, CCL13, CCL16, CCL2, CCL20, CCL24, CCL26, CCL3, CCL3L1, CCL4, CCL5, CCL7, CCL8, CD55, CD9, CSF1, CSF2, CSF2RB, CST4, CTNNB1, CTSB, CXCL1, CXCL10, CXCL12, CXCL16, CXCL2, CXCL3, CXCL8, CXCR2, DKK1, EDN1, EGF, EGFR, EREG, ESM1, ETS2, FAS, FGF1, FGF2, FGF7, GDF15, GEM, GMFG, HGF, HMGB1, ICAM1, ICAM3, IGF1, IGFBP1, IGFBP2, IGFBP3, IGFBP4, IGFBP5, IGFBP6, IGFBP7, IL10, IL13, IL15, IL18, IL1A, IL1B, IL2, IL32, IL6, IL6ST, IL7, INHA, IQGAP2, ITGA2, ITPKA, JUN, KITLG, LCP1, MIF, MMP1, MMP10, MMP12, MMP13, MMP14, MMP2, MMP3, MMP9, NAP1L4, NRG1, PAPPA, PECAM1, PGF, PIGF, PLAT, PLAU, PLAUR, PTBP1, PTGER2, PTGES, RPS6KA5, SCAMP4, SELPLG, SEMA3F, SERPINB4, SERPINE1, SERPINE2, SPP1, SPX, TIMP2, TNF, TNFRSF10C, TNFRSF11B, TNFRSF1A, TNFRSF1B, TUBGCP2, VEGFA, VEGFC, VGF, WNT16, WNT2
Column: 41467_2022_32552_MOESM4_ESM.xlsx-human-Gene_human
Caption: how these genes were selected. The result was a novel senescence gene set of **1**  Supplementary Data 1

Paper: PMC9381717
